Paper: PMC12842074
Source: Rummagene, which extracts columns of genes from supplementary tables. Genes are given as human symbols even where the study used another organism, and not in the table's order.

Column: ijms-27-01074.nxml-Table_1-Gene
Genes (5): GAPDH, PRDM8, PRR16, S100A2, WSCD1
